Paper: PMC8008139
Gene lists read by software from the paper's tables and supplementary files (Rummagene). Names were converted to human gene symbols, whatever the organism studied; row order is not kept.

Column: DataSheet_1.xlsx-Supplementary_Table_3-Unnamed_5
Caption: first identified to be significantly associated with SLE in Han Chinese and European populations (**Supplementary Table 1**)  Click here for additional data file
Genes (65): ACAP1, ANXA6, ARID5B, ATXN1, BACH2, BANK1, BCL2L11, BLK, BLTP3A, CD226, CD44, CD80, CDKN1B, COX5A, DDX6, DEXI, DHCR7, DRAM1, ELF3, ETS1, FAM167A, FCGR2A, GCA, GTF2H1, GTF2IRD1, HIP1, IFNLR1, IKBKE, IKZF1, IKZF2, IKZF3, IL10, IL12A, IRF5, IRF7, IRF8, ITGAX, JAK2, JAZF1, LBH, LPP, LRRK1, MFHAS1, NCF2, NFKBIA, PLD2, PRDM1, PRKCB, PTPRC, PTTG1, PXK, RASGRP3, SH2B3, SIPA1, SLC15A4, SPRED2, STAT4, STIM1, TET3, TNFAIP3, TNFSF4, TYK2, UBE2L3, WDFY4, ZFP90

Column: DataSheet_1.xlsx-Supplementary_Table_3-Unnamed_6
Caption: first identified to be significantly associated with SLE in Han Chinese and European populations (**Supplementary Table 1**)  Click here for additional data file
Genes (11): APOLD1, ARPC5, CFL1, ERBB2, FCGR2B, FLI1, HRAS, KRTAP5-9, SNRPC, STAT1, YPEL5

Column: DataSheet_1.xlsx-Supplementary_Table_4-Supplementary_Table_4_Summary_of_SLE_treatment_drugs_target_genes
Caption: first identified to be significantly associated with SLE in Han Chinese and European populations (**Supplementary Table 1**)  Click here for additional data file
Genes (41): AKR1C1, ANXA1, ATIC, CAMLG, DHFR, EDNRA, GSTA2, HSD11B1, HSPA5, IKBKB, IL6R, IMPDH1, IMPDH2, NFKB1, NFKB2, NFKBIA, NR1I2, NR3C1, PLA2G4A, PLA2G6, PLCL1, PPIA, PPIF, PPP3R2, PRKAA1, PRKAA2, PRKAB1, PRKAB2, PRKAG1, PRKAG2, PRKAG3, PTGS1, PTGS2, RAC1, RPS6KA3, TLR7, TLR9, TNF, TNFSF13B, TP53, TYMS
